Paper: PMC7550743
Gene lists read by software from the paper's tables and supplementary files (Rummagene). Names were converted to human gene symbols, whatever the organism studied; row order is not kept.

Column: fonc-10-572722.nxml--Crucial_enzymes_transporters
Caption: diverse amino acids as bioenergetics and biosynthesis substrates to support rapid growth and proliferation (**Table 1**)  Amino acids regulate pancreatic cancer growthGLULGLSGOT1GOT2MDH1ME1SLC1A5 variantBCAT2BCAT2 and BCKDHAPOXSLC7A11GPT1/2ARG2GABRP
Genes (11): BCAT2, GLUL, SLC7A11, PRODH, GLS, ME1, MDH1, GOT1, ARG2, GOT2, GABRP
